Paper: PMC9163107
Gene lists read by software from the paper's tables and supplementary files (Rummagene). Names were converted to human gene symbols, whatever the organism studied; row order is not kept.

Column: 41467_2022_30753_MOESM3_ESM.xlsx-Supplementary_Data_3-Significantly_mutated_genes_using_RNA-MuTect-WMN
Caption: well as the gnomAD feature are the most influential in our model (Supplementary Data **1**)  Supplementary Data
Genes (24): RIPK4 OGT PTEN PPP6C ITGB3 IDH1 NRAS MAP2K1 TRIP4 CTNNB1 ZFX KIF2C CNOT9 BRAF TP53 DYRK3 DDX17 CDKN2A ATP5PO PPP1R2 SLC26A2 ANKRD44 KIT ARID2

Column: 41467_2022_30753_MOESM3_ESM.xlsx-Supplementary_Data_3-Significantly_mutated_genes_using_RNA-MuTect
Caption: well as the gnomAD feature are the most influential in our model (Supplementary Data **1**)  Supplementary Data
Genes (24): BRAF STK24 TRIP4 IDH1 KIF2C RIPK4 CTNNB1 CDKN2A ARID2 TP53 ITGB3 MAP2K1 KIT OGT ZFX SLC26A2 PPP1R2 NRAS DYRK3 CNOT9 HLA-C PPP6C PTEN ATP5PO

Column: 41467_2022_30753_MOESM3_ESM.xlsx-Supplementary_Data_4-List_of_melanoma_driver_genes_In_bold_genes_that_carry_at_least_one_somatic_mutation_in_our_dataset
Caption: well as the gnomAD feature are the most influential in our model (Supplementary Data **1**)  Supplementary Data
Genes (55): CDH17 FAM47C PPP6C ZEB1 KDR NFKBIE PREX2 SALL4 TNC CNTNAP2 S100A7 CDKN2A SFRP4 A1CF KIT ATF1 BCLAF1 GNA11 RAC1 CYSLTR2 ASXL2 IRS4 CUX1 ROBO2 BAP1 MAP2K2 FAT4 RGS7 MUC16 EPHA3 MAP2K1 DCC EPHA7 EIF1AX CHD2 ERBB4 MITF B2M TRRAP CYP2C8 GRIN2A ISX NRAS GNAQ PRPF40B SKI BRAF CDH10 BIRC6 BCL2L12 PTPRT BMP5 STAG2 GRM3 TERT
